Paper: PMC4383723
Gene lists read by software from the paper's tables and supplementary files (Rummagene). Names were converted to human gene symbols, whatever the organism studied; row order is not kept.

Column: NIHMS653256-supplement-1.docx-1-Gene
Caption: The first genes discovered in autism were through syndromes (**Supplementary Table S1**)
Genes (23): CPSF1, CYFIP1, CTNND2, THBS4, MYO1A, SIAE, PARPBP, ENO1, PATJ, ITGB5, ZBTB39, MYOF, TAT, DOP1B, POLE, PLXNA3, DLG1, DNAH2, ATP11A, MEP1A, TMF1, ZKSCAN8, MIPEP

Column: NIHMS653256-supplement-2.xlsx-Sheet1-Gene
Genes (17): PLXNA3, CYFIP1, MIPEP, MYOF, SIAE, PARPBP, ZKSCAN8, ZBTB39, CTNND2, ITGB5, TAT, ENO1, MEP1A, THBS4, DLG1, ATP11A, MYO1A
